Gene lists read by software from the paper's tables and supplementary files (Rummagene). Names were converted to human gene symbols, whatever the organism studied; row order is not kept.

Genes (21): ATG12, ATG5, ATG7, BCL2L1, BECN1, BIRC5, BMP15, CASP3, CCNB1, FAS, GABARAP, GABARAPL1, GAPDH, GDF9, MAP1LC3B, MOS, MTOR, NANOG, POU5F1, RICTOR, SOX2
Column: ajas-27-5-635-4.pdf-2-Unnamed_0

Paper: PMC4093196
